Paper: PMC6509200
Source: Rummagene, which extracts columns of genes from supplementary tables. Genes are given as human symbols even where the study used another organism, and not in the table's order.

Column: fendo-10-00283.nxml--Gene_s
Caption: with either CAD or R (P<5 × 10−5). The 17 SNPs are reported in **Table 2**  The study selected SNPs according to their previous reports, together with reported associated traits and ethnicitiesRD3LOC105377441LOC105375878; LOC105375879SRCMYSM1KIAA0825; LOC105379087PLXDC2ARHGAP22LOC105378313; LOC105378314HS6ST3LINC01611UCHL3CELSR2CDKN2B-AS1CDH13LOC105371642; ZNF648TCF7L2
Genes (10): ARHGAP22, TCF7L2, CELSR2, RD3, HS6ST3, PLXDC2, MYSM1, UCHL3, CDH13, SRC
